Gene lists read by software from the paper's tables and supplementary files (Rummagene). Names were converted to human gene symbols, whatever the organism studied; row order is not kept.

Genes (335): ABLIM2, ACSL3, ACTL6A, ACTR1A, ACTR1B, ADO, ADPRHL1, AGL, AGO3, AHCTF1, AKAP13, ALDH9A1, ANG, ANK3, ANKRD35, ANP32E, ANXA6, APOBEC2, ARFRP1, ARL6IP6, ART3, ARVCF, ASAP3, ASH2L, ASPH, ATE1, ATP2A1, ATP2B2, ATP6V0A1, ATP6V1B2, ATP6V1F, BABAM1, BIN1, BIRC6, C10orf71, CA3, CACNA1S, CACNA2D1, CACNB1, CAMK2A, CAPRIN1, CASP7, CASQ1, CAV3, CBFB, CBX3, CCAR1, CD2BP2, CDC5L, CDNF, CDS2, CELF2, CEP131, CHCHD5, CLTB, CNEP1R1, CNST, COBL, COL4A1, COPS8, CPSF3, CPSF6, CUL4B, CUTC, CYB5R3, CZIB, DCPS, DCTN1, DCTN4, DDAH1, DDX17, DDX23, DEK, DENR, DHRS7, DNAH7, DNAJB4, DNAJC3, DNTTIP1, DPP7, DUSP28, DUSP29, DYNC1I2, DYNLT1, DYSF, EIF3E, EIF4G1, ENGASE, EPB41L3, EPHX1, EPRS1, ERH, ERLIN1, EWSR1, EXOSC10, FBL, FHOD1, FKBP15, FTL, FUCA1, G3BP1, G3BP2, GDA, GDE1, GGPS1, GLYR1, GMPPB, GNAO1, GNB2, GRB2, GRIP2, GTF2I, H1-0, HACD3, HDGF, HLA-A, HMBOX1, HMCN2, HMGA1, HMGB1, HNRNPA1, HNRNPA2B1, HNRNPH2, HNRNPK, HNRNPL, HNRNPLL, HNRNPU, HNRNPUL1, HNRNPUL2, HP1BP3, HSPA1A, HSPA1L, HSPA2, HSPB1, HSPB8, HYI, IDO1, IMPA2, IMPDH2, INTS8, IPO11, IPO13, IRF3, IRS1, ITGA7, JPH1, JSRP1, KANK1, KLC1, KRI1, LAMB2, LEMD2, LGALS1, LHPP, LIMCH1, LMNB2, LMOD1, LRPAP1, LRRC20, LRRC39, LSM4, LYPLA2, MACROH2A1, MAN2A2, MAP1S, MAP7D1, MARK3, MATR3, MBOAT7, MECP2, METTL26, MYH2, MYL1, MYL11, NCAM1, NDRG2, NEO1, NFKB1, NHEJ1, NONO, NOP58, NPM1, NT5C1A, NUCLEOLIN, NUP133, NUP153, NUP160, NUP205, NUP54, NUP62, NUP88, NUP93, NUP98, OBSL1, OGFOD2, P4HB, PA2G4, PACSIN3, PADI2, PBXIP1, PCBP2, PCBP4, PCMT1, PCNA, PDE4DIP, PDLIM3, PGAM5, PIP4K2B, PLEKHA1, PLEKHM2, PLIN1, POLR2G, PPP1R2, PPP3CB, PQBP1, PRDX1, PRDX4, PRKAG3, PRKAR1A, PRNP, PRPF19, PRPF31, PRPF40A, PSMA2, PSMB1, PSPC1, PTBP2, PTGES3, PURA, PYCARD, RAC1, RAE1, RANBP2, RANBP9, RASA1, RBM14, RBM4, RCN2, RCSD1, RHOQ, RNH1, RPA3, RPLP0, RPS2, RPS6KA5, RYR1, SAE1, SAFB, SARNP, SCAF1, SCAMP4, SDCBP, SEC16A, SELENOH, SF3B3, SF3B4, SGCA, SGCD, SH3GL1, SHC1, SHPK, SIRAL1, SLC29A2, SLC36A2, SLC44A2, SLC4A1AP, SMARCE1, SMC1A, SMCO1, SMPD4, SMTNL1, SNRPC, SORBS1, SPTBN2, SREK1, SRP54, SRP9, SRRT, SRSF1, SRSF4, SRSF7, STAC3, STARD7, STAT3, STIP1, STRN3, STT3A, STT3B, SUB1, SUN1, SYMPK, SYNM, SYNPO2L, SYNRG, TBC1D17, TBC1D25, TBC1D4, TCEA3, TCF25, TERF2IP, THUMPD1, TLN2, TMEM205, TMEM222, TMEM38A, TMOD1, TMT1A, TNNT3, TOR1AIP1, TPM1, TPR, TRA2A, TRIM7, TTC1, TXNIP, U2AF2, UBE2F, UBE2I, UBE2L3, UBFD1, USP53, VAMP5, VAPA, VKORC1L1, VPS37C, VPS4A, VPS51, WASHC3, WDR13, WDR24, WDR26, WDR82, XK, XRCC5, ZBTB40
Column: elife-74335-supp2.xlsx-Underrepresented_MA-p_0_05-Unnamed_3
Caption: were overrepresented and 336 proteins were underrepresented in MA compared to NA (Figure 2d, **Supplementary file 2**)  Underrepresented and Overrepresented Proteins in MA

Genes (543): AASS, ABCB7, ABCB8, ABCD3, ABHD10, ABHD11, ABHD16A, ABHD4, ACAA2, ACAD9, ACADSB, ACADVL, ACAT1, ACO1, ACO2, ACOT13, ACOT2, ACSL1, ACSS1, AFG3L2, AGK, AIFM1, AK2, AKR1C1, AKTIP, ALDH18A1, ALDH1B1, ALDH1L1, ALDH1L2, ALDH2, ALDH4A1, ALDH5A1, ALDH6A1, ALDH7A1, AP5Z1, APOO, APOOL, ARHGAP5, ARHGEF6, ARMC1, ARMCX3, ASB14, ASRGL1, ATAD1, ATP5F1A, ATP5F1B, ATP5F1C, ATP5F1D, ATP5ME, ATP5MF, ATP5MG, ATP5MK, ATP5PB, ATP5PD, ATP5PO, ATPAF1, ATPAF2, AUH, B3GAT3, BCAT2, BCKDHA, BCKDHB, BCS1L, BDH1, BIN3, BROX, BSDC1, C6orf136, C8orf82, CAPN5, CASQ2, CAVIN2, CBR1, CCNY, CD226, CD36, CDK5RAP3, CDSN, CEACAM1, CEBPZOS, CHCHD10, CHCHD3, CISD1, CKB, CKMT2, CLPB, CLPX, CLUH, CMC1, CMC2, CNOT9, COA1, COMMD4, COMMD8, COMTD1, COQ10A, COQ3, COQ5, COQ6, COQ7, COQ9, COX20, COX4I1, COX5A, COX5B, COX6B1, COX6C, COX7A1, COX7A2, COX7A2L, COX7C, COXFA4, CPPED1, CPT1B, CPT2, CPVL, CRABP2, CS, CSPP1, CTNNA1, CTSC, CYB5A, CYB5B, CYC1, CYCS, DBT, DCP1B, DCTPP1, DCXR, DECR1, DENND10, DFFA, DGLUCY, DHCR24, DHODH, DHRS4, DHTKD1, DHX30, DIABLO, DLAT, DLD, DLST, DMAC2L, DNAJA3, DNAJB12, DNAJC30, DPH1, DPH5, DSP, DTD1, DUSP23, EARS2, ECH1, ECHDC1, ECHS1, ECI1, ECI2, ECSIT, EHHADH, EIF4EBP2, ELMO2, ENDOG, ERGIC2, ERP44, ETFA, ETFB, ETFDH, FABP3, FAM162A, FAM3C, FASTKD1, FASTKD2, FASTKD5, FECH, FH, FLCN, FMC1, FOCAD, FRZB, GATC, GATD3, GCDH, GCSH, GEMIN7, GFM1, GGCT, GID8, GLS, GLUD1, GOT2, GPCPD1, GPD1L, GPT, GPT2, GRHPR, GRK6, GRPEL1, GSDME, GSTK1, GTF3C6, GUCY1B1, GUF1, HACL1, HACL2, HARS1, HARS2, HDHD3, HDHD5, HEXB, HINT2, HK2, HK3, HLA-A, HMGCL, HMOX2, HSCB, HSD17B10, HSD17B12, HSD17B4, HSDL2, HSPA14, HSPA9, HSPD1, HSPE1, IARS2, IBA57, IDH2, IDH3A, IDH3B, IMMT, IRAK1, ISG20, ISOC2, ITGA6, KALRN, KGD4, KITLG, KLHL22, KLHL24, KMT2A, KYAT3, L2HGDH, LACTB, LAMB4, LARS2, LDHB, LDHD, LETM1, LGALSL, LIAS, LRPPRC, LSS, LYPLAL1, LYRM1, MACROD1, MAN2B1, MAOB, MAVS, MCCC1, MCCC2, MDH2, ME3, MFN2, MICOS13, MIEN1, MIMS1, MIPEP, MLEC, MMAA, MMUT, MOCS1, MPC2, MRPL11, MRPL12, MRPL13, MRPL15, MRPL18, MRPL19, MRPL20, MRPL22, MRPL23, MRPL24, MRPL32, MRPL33, MRPL38, MRPL39, MRPL4, MRPL41, MRPL43, MRPL44, MRPL45, MRPL46, MRPL47, MRPL49, MRPL50, MRPL54, MRPL9, MRPS10, MRPS15, MRPS17, MRPS21, MRPS22, MRPS23, MRPS24, MRPS27, MRPS30, MRPS31, MRPS33, MRPS5, MRPS9, MRRF, MSRB2, MSS51, MT-ATP6, MT-CO1, MT-CO2, MT-ND1, MT-ND2, MT-ND3, MT-ND5, MTCH2, MTERF3, MTM1, MTPAP, MTRES1, MTX2, MYBPH, MYH15, MYO1B, MYO1E, NARS2, NBAS, NDUFA10, NDUFA11, NDUFA12, NDUFA13, NDUFA2, NDUFA3, NDUFA5, NDUFA6, NDUFA7, NDUFA8, NDUFA9, NDUFAB1, NDUFAF1, NDUFAF7, NDUFB1, NDUFB10, NDUFB11, NDUFB3, NDUFB4, NDUFB5, NDUFB6, NDUFB7, NDUFB8, NDUFB9, NDUFC2, NDUFS1, NDUFS2, NDUFS3, NDUFS4, NDUFS5, NDUFS6, NDUFS7, NDUFS8, NDUFV1, NDUFV2, NEURL2, NFU1, NIPSNAP3A, NIPSNAP3B, NLRX1, NMNAT3, NNT, NRP1, NT5DC3, NUBPL, NUDT6, OCIAD1, OGDH, OMA1, OPA1, OPTN, ORC4, OXCT1, OXNAD1, OXSM, PACS1, PAPSS1, PAPSS2, PCCA, PCCB, PDCD10, PDHA1, PDHB, PDHX, PDK1, PDK2, PDLIM4, PDP1, PDPR, PERM1, PET100, PFKFB2, PHB1, PHB2, PISD, PITRM1, PLIN2, PLPP3, PMPCA, PNKD, PNO1, PNPLA8, PNPT1, POLG2, PPA2, PPIF, PPT1, PPTC7, PRDX3, PRDX5, PREB, PRKAA2, PRKAG2, PRKCA, PRXL2A, PSME2, PTCD3, PTGES2, PTPMT1, PTPN1, PTPRA, PUS1, QRSL1, RAB14, RAB1B, RAB22A, RAB24, RAB5A, RAP1A, RASGRP3, RAVER1, RDH13, RFTN1, RHAG, RHOT2, ROCK2, RPUSD3, RRAS2, RRM1, RTN4IP1, RWDD1, S100A1, S100A7A, SAMM50, SARS2, SCCPDH, SCP2, SDHA, SDHAF2, SDHB, SDHC, SETX, SFXN4, SHANK3, SHMT2, SIRT3, SIRT5, SLC16A1, SLC25A10, SLC25A11, SLC25A12, SLC25A20, SLC25A3, SLC25A4, SLC25A42, SLC25A5, SLC25A6, SLC30A9, SLC4A7, SLIRP, SNAP23, SNF8, SOD2, SPG7, SPRYD4, SQOR, SRPRA, SSBP1, SUCLA2, SUCLG1, SUCLG2, SUGCT, SURF1, SYNJ2BP, TACO1, TEFM, TEX264, TFRC, THEM4, THG1L, TIMM21, TIMM44, TIMM50, TIMM8A, TIMM9, TIMMDC1, TMED1, TMEM126A, TMEM65, TMX2, TNIK, TOMM40, TPP1, TRABD, TRIM65, TSN, TST, TTC27, TUFM, TXN2, UBE4A, UBE4B, UBR2, UQCC6, UQCR11, UQCRB, UQCRC1, UQCRC2, UQCRFS1, UTP4, VDAC2, VDAC3, VPS26C, VWA8, WARS2, WDR12, YME1L1, ZBED1, ZMPSTE24, ZNF385B, ZNF469
Column: elife-74335-supp2.xlsx-Overrepresented_MA-p_0_05-Unnamed_3
Caption: were overrepresented and 336 proteins were underrepresented in MA compared to NA (Figure 2d, **Supplementary file 2**)  Underrepresented and Overrepresented Proteins in MA

Genes (161): ACTR1A, ACTR1B, ADO, ADPRHL1, AGL, AGO3, AKAP13, ANG, APOBEC2, ARFRP1, ARL6IP6, ARVCF, ASAP3, ASH2L, ATE1, ATP2B2, ATP6V1B2, ATP6V1F, BABAM1, BIN1, BIRC6, C10orf71, CA3, CASP7, CBFB, CD2BP2, CDC5L, CELF2, CEP131, CHCHD5, CLTB, CNEP1R1, CNST, COPS8, CPSF3, CUL4B, DDAH1, DNAH7, DNTTIP1, DPP7, DUSP29, DYNLT1, DYSF, ENGASE, ERLIN1, EXOSC10, FHOD1, FKBP15, FTL, FUCA1, GDE1, GGPS1, GMPPB, GRIP2, H1-0, HACD3, HLA-A, HMBOX1, HMCN2, HMGA1, HNRNPLL, HP1BP3, HSPA1A, HSPA1L, HSPB8, HYI, IDO1, IMPA2, INTS8, IPO11, IPO13, IRF3, IRS1, KANK1, KRI1, LGALS1, LHPP, LMOD1, LRRC20, LRRC39, LYPLA2, MAN2A2, MAP7D1, MARK3, METTL26, MYH2, MYL1, MYL11, NCAM1, NHEJ1, NT5C1A, NUP133, NUP153, NUP160, NUP54, OGFOD2, PCBP4, PGAM5, PIP4K2B, PLEKHA1, PLEKHM2, POLR2G, PPP3CB, PQBP1, PRDX1, PRNP, PSMA2, PTBP2, PTGES3, PURA, RAC1, RAE1, RANBP9, RASA1, RBM4, RCN2, RHOQ, RPA3, RPS2, RPS6KA5, SCAF1, SCAMP4, SEC16A, SELENOH, SF3B4, SGCA, SH3GL1, SHPK, SLC29A2, SLC36A2, SLC4A1AP, SMARCE1, SMCO1, SMTNL1, SNRPC, SPTBN2, SRP9, STARD7, SYMPK, SYNRG, TBC1D17, TBC1D25, TBC1D4, TCF25, TERF2IP, TMEM222, TMEM38A, TNNT3, TPM1, TRIM7, UBE2I, USP53, VAMP5, VPS4A, VPS51, WASHC3, WDR13, WDR24, WDR26, XK, ZBTB40
Column: elife-74335-supp3.xlsx-MA_UniqueProteome_MA--Unnamed_4
Caption: telomere (HMBOX1, PURA, TERF2IP), mRNA and splicing process, and contractile/sarcomere fiber proteins (Figure 7b, **Supplementary file 3**)  MA Exclusive Proteome

Genes (300): ABCD3, ABHD10, ABHD16A, ABHD4, ACAD9, ACO1, ACOT2, AGK, AKR1C1, AKTIP, ALDH18A1, ALDH1B1, ALDH1L1, ALDH5A1, ALDH7A1, AP5Z1, ARHGAP5, ARHGEF6, ARMC1, ARMCX3, ASB14, ASRGL1, ATPAF2, B3GAT3, BCAT2, BIN3, BROX, BSDC1, C6orf136, C8orf82, CAPN5, CASQ2, CAVIN2, CCNY, CD226, CD36, CDK5RAP3, CDSN, CEACAM1, CEBPZOS, CMC1, CNOT9, COMMD4, COMMD8, COMTD1, COQ3, COQ5, COQ7, COX5A, COX5B, COX7A2, COX7A2L, CPT1B, CPVL, CRABP2, CSPP1, CTNNA1, CTSC, CYB5A, CYB5B, CYCS, DCP1B, DCXR, DENND10, DFFA, DGLUCY, DHCR24, DHRS4, DHTKD1, DHX30, DIABLO, DNAJB12, DNAJC30, DPH1, DPH5, DSP, DTD1, DUSP23, EARS2, ECSIT, EHHADH, EIF4EBP2, ELMO2, ENDOG, ERGIC2, ERP44, FAM3C, FASTKD1, FASTKD2, FECH, FLCN, FMC1, FOCAD, FRZB, GATC, GEMIN7, GID8, GLS, GPCPD1, GPD1L, GPT, GRK6, GSDME, GTF3C6, GUCY1B1, GUF1, HACL2, HARS1, HARS2, HDHD5, HEXB, HK2, HK3, HLA-A, HMGCL, HMOX2, HSD17B12, HSD17B4, HSPA14, IRAK1, ISG20, ITGA6, KITLG, KLHL22, KLHL24, KMT2A, KYAT3, LAMB4, LDHB, LGALSL, LIAS, LSS, LYPLAL1, MACROD1, MAN2B1, MAVS, ME3, MFN2, MIEN1, MOCS1, MRPL11, MRPL12, MRPL15, MRPL18, MRPL19, MRPL20, MRPL22, MRPL23, MRPL24, MRPL32, MRPL33, MRPL38, MRPL39, MRPL4, MRPL41, MRPL44, MRPL46, MRPL49, MRPL50, MRPL54, MRPL9, MRPS10, MRPS15, MRPS17, MRPS21, MRPS22, MRPS23, MRPS24, MRPS33, MRPS5, MRPS9, MRRF, MSRB2, MSS51, MT-ATP6, MT-CO1, MT-ND2, MT-ND3, MTCH2, MTERF3, MTPAP, MTX2, MYH15, MYO1B, MYO1E, NARS2, NBAS, NDUFA11, NDUFAF1, NDUFB11, NDUFS6, NEURL2, NFU1, NIPSNAP3A, NIPSNAP3B, NMNAT3, NT5DC3, NUDT6, OMA1, OPA1, OPTN, OXCT1, PACS1, PAPSS1, PAPSS2, PDCD10, PDLIM4, PERM1, PET100, PFKFB2, PHB2, PISD, PITRM1, PLIN2, PLPP3, PMPCA, PNO1, PNPLA8, POLG2, PPT1, PPTC7, PRDX5, PREB, PRKAA2, PRKCA, PRXL2A, PSME2, PTCD3, PTPMT1, PTPN1, PTPRA, PUS1, QRSL1, RAB14, RAB1B, RAB22A, RAB24, RAB5A, RAP1A, RASGRP3, RAVER1, RFTN1, RHAG, RHOT2, ROCK2, RPUSD3, RRAS2, RRM1, RWDD1, S100A1, S100A7A, SARS2, SCCPDH, SCP2, SETX, SFXN4, SHANK3, SHMT2, SLC25A42, SLC25A6, SLC30A9, SLC4A7, SNAP23, SPRYD4, SQOR, SRPRA, SUCLG2, SUGCT, SYNJ2BP, TACO1, TEX264, TFRC, THEM4, THG1L, TIMM50, TIMM8A, TIMMDC1, TMED1, TMEM65, TNIK, TOMM40, TPP1, TRABD, TRIM65, TSN, TTC27, UBE4A, UBE4B, UBR2, UQCR11, UTP4, VDAC2, VPS26C, WARS2, WDR12, YME1L1, ZBED1, ZMPSTE24, ZNF385B, ZNF469
Column: elife-74335-supp3.xlsx-MA_UniqueProteome_MA-Unnamed_5
Caption: telomere (HMBOX1, PURA, TERF2IP), mRNA and splicing process, and contractile/sarcomere fiber proteins (Figure 7b, **Supplementary file 3**)  MA Exclusive Proteome

Paper: PMC9090325
